Source: Rummagene, which extracts columns of genes from supplementary tables. Genes are given as human symbols even where the study used another organism, and not in the table's order.

Genes (5): BHLHE41 ANGPTL4 HK2 VEGFA PGK1
Column: 13046_2015_135_MOESM1_ESM.pdf-0-Name

Paper: PMC4379712
